Paper: PMC9169451
Gene lists read by software from the paper's tables and supplementary files (Rummagene). Names were converted to human gene symbols, whatever the organism studied; row order is not kept.

Column: froh-03-863231.nxml--Unnamed_0
Caption: analytics and identified 18 clusters that discriminated the samples based on disease and age. **Table 3**  Characteristics of gene clusters. Functional categories (Fnx) are defined as follows: AMP, antimicrobial peptide; CA, cell adhesion; CSR, cell surface receptor; CR, cytoskeleton regulation; ER, ECM remodeling; ES, ECM structural; GF, growth factor; IR, inflammatory response; JA, junction associated; K, Kinase; TF, transcription factors2KADAMTS6PLAURTFPI2CEACAM8LIFOSMLIPFWNT11CLDN10DEFB105ADEFB110DEFB115DEFB116DEFB125DEFB126DEFB128KRT20KRT27LCE2A3KLK6MMP2SERPINF1FN1ITGB1TIAM1LITAFPECAM1DSC2SPINK7JUNBCOL3A1KRT24POF1B4CDSNDSG1KRT14KRT4KRT5KRT76/KRT2BLCE3DRPTN
Genes (38): CALD1, CD276, CDH5, CTSK, CXCL8, DEFB1, ENTPD1, ERBB3, ETS1, FBN1, HSPG2, ICAM2, IL1B, ITGA2, ITGA3, ITGB6, JAM2, KRT1, KRT10, LAMA4, LCE2D, LCE3C, LOX, MMP1, MMP3, NID1, ODAM, PLAT, PTGS2, RGS2, SELL, SPP1, TGFB3, TGFBI, THBS1, THBS2, TIMP1, ZEB2

Column: froh-03-863231.nxml--Unnamed_2
Genes (40): ADAMTS9, ALOX12B, ALOXE3, ANGPTL7, BMP1, CALML5, CCL5, CCN4, CD36, CRISPLD2, CXCL10, CXCL2, DEFB103A, DMKN, ESYT3, FOS, FOSB, ITGA5, ITGA8, ITGAL, KLK5, KRT80, LCE1C, LCE3B, LIPA, LIPM, MMP9, NECTIN2, NID2, OCLN, PDGFRB, PKP3, PLAU, PLIN2, PROCR, SELP, TLN1, TSPAN13, VWF, ZYX

Column: froh-03-863231.nxml--Unnamed_4
Genes (42): ACTA2, ADAM12, ARHGEF2, BMP2, BMP7, CCL2, CCL20, CD207, CDKN1A, CHI3L1, COL5A2, CXCL11, DSC1, F13A1, FBLN5, FGF7, FLG2, GJA5, ICAM1, ID4, ITGAM, ITGB2, ITGB3, JAK3, JAM3, KLK15, KRT2, KRT75, LAMB4, LCE5A, MAP1B, MAP2, MAP2K6, NT5E, NTN1, PLOD1, PLOD2, PPBP, SERPINE1, SNAI1, STEAP1, ZEB1

Column: froh-03-863231.nxml--Unnamed_6
Genes (40): ADAMTS6, CDSN, CEACAM8, CLDN10, COL3A1, DEFB105A, DEFB110, DEFB115, DEFB116, DEFB125, DEFB126, DEFB128, DSC2, DSG1, FN1, ITGB1, JUNB, KLK6, KRT14, KRT20, KRT24, KRT27, KRT4, KRT5, LCE2A, LCE3D, LIF, LIPF, LITAF, MMP2, OSM, PECAM1, PLAUR, POF1B, RPTN, SERPINF1, SPINK7, TFPI2, TIAM1, WNT11
